Paper: PMC4223545
Source: Rummagene, which extracts columns of genes from supplementary tables. Genes are given as human symbols even where the study used another organism, and not in the table's order.

Column: cc13993.nxml--Cytokine
Caption: Results for the GLM for each mediator and acid-base variable are shown in Table **2**  Results of the GLM of each cytokine and components of acid-base status (only significant values are shown)IL6IL7IL8IL10IL17TNFαIFNα
Genes (5): CXCL8, IL10, IL17A, IL6, IL7
